Paper: PMC13756682
Source: Rummagene, which extracts columns of genes from supplementary tables. Genes are given as human symbols even where the study used another organism, and not in the table's order.

Column: ao6c08005_si_001.pdf-6-Atom
Genes (5): C2, C3, C4A, C5, C6

Column: ao6c08005_si_001.pdf-8-Atom; ao6c08005_si_001.pdf-23-Atom_1
Genes (12): BBS9, C12orf57, C2, C3, C4A, C5, C6, C7, C9, PLAC8, SUPT20H, TBL1XR1

Column: ao6c08005_si_001.pdf-13-Atom
Genes (7): C3, C4A, C5, C6, C7, PLAC8, SUPT20H

Column: ao6c08005_si_001.pdf-13-Atom_2
Genes (7): BBS9, C2, C4A, C5, C6, PLAC8, SUPT20H

Column: ao6c08005_si_001.pdf-18-Atom
Genes (8): C12orf57, C2, C3, C4A, C5, C6, C7, C9

Column: ao6c08005_si_001.pdf-26-Atom
Genes (7): C2, C3, C4A, C5, C6, C7, SUPT20H

Column: ao6c08005_si_001.pdf-26-Atom_1
Genes (5): C3, C4A, C5, PLAC8, SUPT20H
